Paper: PMC11150407 (part 35 of 37)
Gene lists read by software from the paper's tables and supplementary files (Rummagene). Names were converted to human gene symbols, whatever the organism studied; row order is not kept.

Column: 41467_2024_48953_MOESM6_ESM.xlsx-Table_S3-5-Unnamed_605
Genes (7): DGKZ, GRSF1, NUP35, OR1K1, POLR1A, TRH, ZNF343

Column: 41467_2024_48953_MOESM6_ESM.xlsx-Table_S3-5-Unnamed_606
Genes (7): ADRA2B, DOCK2, LFNG, PLPP1, PTPN22, SUGT1, ZNF101

Column: 41467_2024_48953_MOESM6_ESM.xlsx-Table_S3-5-Unnamed_607
Genes (8): ADRA2A, GPR132, KLRG1, MASP2, POLR1B, PSMD11, TARS1, ZNF584

Column: 41467_2024_48953_MOESM6_ESM.xlsx-Table_S3-5-Unnamed_608
Genes (6): ADRA1D, APOC3, CHN2, CXCL8, KRAS, ZNF100

Column: 41467_2024_48953_MOESM6_ESM.xlsx-Table_S3-5-Unnamed_609
Genes (7): ADRA1B, DGKQ, GRK2, PLPP2, PSMD10, SF3A2, TRIB3

Column: 41467_2024_48953_MOESM6_ESM.xlsx-Table_S3-5-Unnamed_610
Genes (7): DAD1, DUSP14, NUP37, OR2AE1, PSMD13, RLN3, ZNF583

Column: 41467_2024_48953_MOESM6_ESM.xlsx-Table_S3-5-Unnamed_611
Genes (7): CHN1, DUSP10, GSK3B, POLR1C, RLN2, SF3A3, SIGIRR

Column: 41467_2024_48953_MOESM6_ESM.xlsx-Table_S3-5-Unnamed_612
Genes (7): DCTN6, DGKK, DNAJB1, GAST, GSK3A, PLPP3, ZNF582

Column: 41467_2024_48953_MOESM6_ESM.xlsx-Table_S3-5-Unnamed_613
Genes (7): CCL19, CDKN2B, DGKI, DUSP11, NUP107, POLR1D, PSMD12

Column: 41467_2024_48953_MOESM6_ESM.xlsx-Table_S3-5-Unnamed_614
Genes (7): APOC2, CALCRL, CCL17, DCTN3, DENND3, NR1H3, YWHAB

Column: 41467_2024_48953_MOESM6_ESM.xlsx-Table_S3-5-Unnamed_615
Genes (7): CCL16, CR2, NR1H2, OR5W2, POLR1E, PRKCSH, PSMD14

Column: 41467_2024_48953_MOESM6_ESM.xlsx-Table_S3-5-Unnamed_616
Genes (6): ALDH9A1, DCTN2, GTF2H1, OR5B12, SPAG9, TAT

Column: 41467_2024_48953_MOESM6_ESM.xlsx-Table_S3-5-Unnamed_617
Genes (7): AGT, CYP51A1, DCTN5, LCT, NR1H4, OR5AP2, PSIP1

Column: 41467_2024_48953_MOESM6_ESM.xlsx-Table_S3-5-Unnamed_618
Genes (7): ADSL, CASP9, CSNK1G2, DCTN4, ITGA10, OR5B17, SRP68

Column: 41467_2024_48953_MOESM6_ESM.xlsx-Table_S3-5-Unnamed_619
Genes (7): BPGM, DCTN1, GTF2H2, HDAC3, MKNK1, MTNR1B, OR6C70

Column: 41467_2024_48953_MOESM6_ESM.xlsx-Table_S3-5-Unnamed_620
Genes (7): ADPGK, CBL, LCK, NFIA, NUP43, OBSCN, OR6C76

Column: 41467_2024_48953_MOESM6_ESM.xlsx-Table_S3-5-Unnamed_621
Genes (7): AVPR2, EVI2A, FGA, GTF2H3, MTNR1A, SEC61A2, TCIRG1

Column: 41467_2024_48953_MOESM6_ESM.xlsx-Table_S3-5-Unnamed_622
Genes (6): CLEC2B, GTF2H4, MBTPS1, OR2L13, PIK3C2G, XCL1

Column: 41467_2024_48953_MOESM6_ESM.xlsx-Table_S3-5-Unnamed_623
Genes (7): IAPP, OR6C75, P2RX5, PIK3C2B, SEC61A1, TBP, ZNF33B

Column: 41467_2024_48953_MOESM6_ESM.xlsx-Table_S3-5-Unnamed_624
Genes (7): ITGA11, KLF6, MBTPS2, OR6C74, PIK3C2A, VHL, ZNF33A

Column: 41467_2024_48953_MOESM6_ESM.xlsx-Table_S3-5-Unnamed_625
Genes (7): CDK5, FTCD, LTB4R2, NFIB, NOS1AP, PTK2B, TAF13

Column: 41467_2024_48953_MOESM6_ESM.xlsx-Table_S3-5-Unnamed_626
Genes (5): ADM2, CDK1, H2AZ1, NFIC, PLPP1

Column: 41467_2024_48953_MOESM6_ESM.xlsx-Table_S3-5-Unnamed_627
Genes (6): CHRM3, CTDSP2, NOS3, POLR2A, XCL2, ZNF337

Column: 41467_2024_48953_MOESM6_ESM.xlsx-Table_S3-5-Unnamed_628
Genes (6): ANG, DGKH, H2AC14, POLR2B, SF3A1, SOS2

Column: 41467_2024_48953_MOESM6_ESM.xlsx-Table_S3-5-Unnamed_629
Genes (7): CHRM4, EVL, PDPK1, POLR2C, SOS1, WSB1, ZNF577

Column: 41467_2024_48953_MOESM6_ESM.xlsx-Table_S3-5-Unnamed_630
Genes (7): CSNK1G2, DAGLA, H2AX, MX1, POLR2D, VEGFD, ZNF334

Column: 41467_2024_48953_MOESM6_ESM.xlsx-Table_S3-5-Unnamed_631
Genes (7): AP1S1, DAGLB, DGKG, POLR2E, SMARCD3, TAF11, ZNF333

Column: 41467_2024_48953_MOESM6_ESM.xlsx-Table_S3-5-Unnamed_632
Genes (7): CHRM1, HDAC4, NUP214, OR6C65, POLR2F, SMG5, TAF12

Column: 41467_2024_48953_MOESM6_ESM.xlsx-Table_S3-5-Unnamed_633
Genes (7): CHRM2, ITPR2, MX2, PLAG1, TAF10, UGT1A6, ZNF331

Column: 41467_2024_48953_MOESM6_ESM.xlsx-Table_S3-5-Unnamed_634
Genes (7): DDX11, DGKE, LSP1, NUP210, TRH, UGT1A5, ZNF573

Column: 41467_2024_48953_MOESM6_ESM.xlsx-Table_S3-5-Unnamed_635
Genes (7): ATG12, CX3CR1, DGKD, ITPR3, POLR2G, SSRP1, ZNF571

Column: 41467_2024_48953_MOESM6_ESM.xlsx-Table_S3-5-Unnamed_636
Genes (7): ADRA1D, CHRM5, CTDP1, FLAD1, TAF1, TEC, TTK

Column: 41467_2024_48953_MOESM6_ESM.xlsx-Table_S3-5-Unnamed_637
Genes (7): ADRA1B, DYNC1LI2, H2BC1, ITGA2B, PIK3C2B, POLR2H, ZNF570

Column: 41467_2024_48953_MOESM6_ESM.xlsx-Table_S3-5-Unnamed_638
Genes (7): ADRA1A, DGKB, NUP93, RPS6KB2, SMG1, TTN, UGT1A4

Column: 41467_2024_48953_MOESM6_ESM.xlsx-Table_S3-5-Unnamed_639
Genes (7): CD4, DGKA, ERCC2, ITPR1, POLR2D, RARG, UGT1A3

Column: 41467_2024_48953_MOESM6_ESM.xlsx-Table_S3-5-Unnamed_640
Genes (7): ERCC3, FGD1, KNG1, NUP98, POLR2I, RARS1, TLK1

Column: 41467_2024_48953_MOESM6_ESM.xlsx-Table_S3-5-Unnamed_641
Genes (7): ADSS2, FGD2, NUP35, P2RY6, POLR2M, SMG8, TOLLIP

Column: 41467_2024_48953_MOESM6_ESM.xlsx-Table_S3-5-Unnamed_642
Genes (7): ASB9, FGD3, POLR2J, PTPRN2, SMG9, TAF9, TBXA2R

Column: 41467_2024_48953_MOESM6_ESM.xlsx-Table_S3-5-Unnamed_643
Genes (7): ASB7, DDIT3, FGD4, IL1R1, P2RY4, SMG6, UGT1A9

Column: 41467_2024_48953_MOESM6_ESM.xlsx-Table_S3-5-Unnamed_644
Genes (7): ASB8, CYSLTR2, OR8B8, POLR2K, SMG7, SPRY2, TRAP1

Column: 41467_2024_48953_MOESM6_ESM.xlsx-Table_S3-5-Unnamed_645
Genes (7): ACSL1, ASB5, BCO1, OR1Q1, P2RY2, SPRY1, ZSCAN32

Column: 41467_2024_48953_MOESM6_ESM.xlsx-Table_S3-5-Unnamed_646
Genes (7): ASB6, CYSLTR1, MALL, P2RY1, POLR2L, SRP54, TAF6

Column: 41467_2024_48953_MOESM6_ESM.xlsx-Table_S3-5-Unnamed_647
Genes (7): ASB3, CDH1, IDH3A, KARS1, KRAS, OR8B4, ZNF569

Column: 41467_2024_48953_MOESM6_ESM.xlsx-Table_S3-5-Unnamed_648
Genes (7): ASB4, DRD1, H2BC9, OR4A47, PSG7, UGT1A8, ZNF568

Column: 41467_2024_48953_MOESM6_ESM.xlsx-Table_S3-5-Unnamed_649
Genes (7): APP, ASB1, GRAP2, IDH3B, LTF, OR8B3, ZNF567

Column: 41467_2024_48953_MOESM6_ESM.xlsx-Table_S3-5-Unnamed_650
Genes (6): ASB2, GRB10, IFITM3, OR6C68, UGT1A7, ZNF566

Column: 41467_2024_48953_MOESM6_ESM.xlsx-Table_S3-5-Unnamed_651
Genes (7): DRD2, MAP2K5, NUP205, PDHX, SP100, TAF5, ZNF324

Column: 41467_2024_48953_MOESM6_ESM.xlsx-Table_S3-5-Unnamed_652
Genes (7): CYP2U1, DRD3, IL21R, MAP2K2, PAIP1, PRSS2, TRIB3

Column: 41467_2024_48953_MOESM6_ESM.xlsx-Table_S3-5-Unnamed_653
Genes (7): AQP3, CNOT12, DRD4, F2R, H2BC3, MTHFD2L, RNF6

Column: 41467_2024_48953_MOESM6_ESM.xlsx-Table_S3-5-Unnamed_654
Genes (7): CTH, DRD5, MAP2K1, RNF4, TAF4, TIAL1, ZIK1

Column: 41467_2024_48953_MOESM6_ESM.xlsx-Table_S3-5-Unnamed_655
Genes (7): GFAP, LEP, MAGEA9, NUP37, NUP85, PLEKHG5, ZNF565

Column: 41467_2024_48953_MOESM6_ESM.xlsx-Table_S3-5-Unnamed_656
Genes (7): ADRA2C, FLT3LG, H2BC5, LHCGR, NUP88, SUCLG2, ZNF564

Column: 41467_2024_48953_MOESM6_ESM.xlsx-Table_S3-5-Unnamed_657
Genes (7): APBB2, DGKZ, H2BC17, OR5AU1, PRSS3, SUCLG1, ZNF563

Column: 41467_2024_48953_MOESM6_ESM.xlsx-Table_S3-5-Unnamed_658
Genes (7): ADRA2B, FKTN, H2BC15, PANK3, PLEKHG2, S100A12, ZNF562

Column: 41467_2024_48953_MOESM6_ESM.xlsx-Table_S3-5-Unnamed_659
Genes (7): CRH, MOB1A, NUP107, PANK4, RNF111, SH2D1A, ZNF320

Column: 41467_2024_48953_MOESM6_ESM.xlsx-Table_S3-5-Unnamed_660
Genes (7): ACADVL, ADRA2A, ATP6V0D1, COG4, KIR2DS1, OR8A1, ZNF561

Column: 41467_2024_48953_MOESM6_ESM.xlsx-Table_S3-5-Unnamed_661
Genes (7): GADD45G, H2BC12, MOB1B, OR11A1, PANK1, PRKCD, RARS2

Column: 41467_2024_48953_MOESM6_ESM.xlsx-Table_S3-5-Unnamed_662
Genes (6): CX3CR1, H2BC11, KIR2DS2, PANK2, STAM, SUPT16H

Column: 41467_2024_48953_MOESM6_ESM.xlsx-Table_S3-5-Unnamed_663
Genes (7): ADH1C, DGKQ, EDNRA, H2BC14, PRKCB, VNN2, ZNF560

Column: 41467_2024_48953_MOESM6_ESM.xlsx-Table_S3-5-Unnamed_664
Genes (7): ADH1B, EDNRB, EIF4G1, GOSR2, LCORL, PRKCQ, RPS8

Column: 41467_2024_48953_MOESM6_ESM.xlsx-Table_S3-5-Unnamed_665
Genes (7): ADH1A, BRF2, CFB, DGKK, H2BC13, MACF1, OR52W1

Column: 41467_2024_48953_MOESM6_ESM.xlsx-Table_S3-5-Unnamed_666
Genes (7): ANAPC13, ARL6IP1, DCTN1, DGKI, OR1S2, PDHB, RPS9

Column: 41467_2024_48953_MOESM6_ESM.xlsx-Table_S3-5-Unnamed_667
Genes (7): BRF1, HS6ST1, INS, NOTCH3, OR1S1, POM121, TXK

Column: 41467_2024_48953_MOESM6_ESM.xlsx-Table_S3-5-Unnamed_668
Genes (7): CBL, CFD, HS6ST2, INSL3, NOTCH4, RPS6, TXN

Column: 41467_2024_48953_MOESM6_ESM.xlsx-Table_S3-5-Unnamed_669
Genes (7): ADD1, AQP1, CFI, INSL5, MGST1, NOTCH1, RPS7

Column: 41467_2024_48953_MOESM6_ESM.xlsx-Table_S3-5-Unnamed_670
Genes (7): CALCRL, CFH, GTF2F1, HS6ST3, IFIT1, OR8H3, RPS4X

Column: 41467_2024_48953_MOESM6_ESM.xlsx-Table_S3-5-Unnamed_671
Genes (7): BCL10, GTF2F2, INPP5D, MAPK3, NOTCH2, OR8H2, PNP

Column: 41467_2024_48953_MOESM6_ESM.xlsx-Table_S3-5-Unnamed_672
Genes (7): GNG10, IRS1, LRIG1, NEDD4L, NFS1, OR8H1, RPSA

Column: 41467_2024_48953_MOESM6_ESM.xlsx-Table_S3-5-Unnamed_673
Genes (7): ELK1, INPP5F, IRS2, NOS1, NRBP1, OR52M1, SEPHS1

Column: 41467_2024_48953_MOESM6_ESM.xlsx-Table_S3-5-Unnamed_674
Genes (7): ANAPC10, CUL5, MAPK1, MTHFD1L, PDK4, PPP2R1A, SNRPA

Column: 41467_2024_48953_MOESM6_ESM.xlsx-Table_S3-5-Unnamed_675
Genes (7): ANAPC11, CDR2, CNOT6, CSH1, NOS2, OR10V1, SEPHS2

Column: 41467_2024_48953_MOESM6_ESM.xlsx-Table_S3-5-Unnamed_676
Genes (6): CNOT7, CUL1, GALNT17, NUP62, OR4C13, RHOA

Column: 41467_2024_48953_MOESM6_ESM.xlsx-Table_S3-5-Unnamed_677
Genes (6): BTN3A2, CNOT8, CYP2S1, FGF1, MLST8, OR4C12

Column: 41467_2024_48953_MOESM6_ESM.xlsx-Table_S3-5-Unnamed_678
Genes (6): AP1S3, CNOT1, FGF2, LHB, OR6C6, SLC35E2B

Column: 41467_2024_48953_MOESM6_ESM.xlsx-Table_S3-5-Unnamed_679
Genes (6): AP1S2, BTN3A1, CNOT2, FGF3, OR4C11, PITPNB

Column: 41467_2024_48953_MOESM6_ESM.xlsx-Table_S3-5-Unnamed_680
Genes (6): CNOT3, FGF4, GBA2, OR6C4, PLCG1, TSC22D3

Column: 41467_2024_48953_MOESM6_ESM.xlsx-Table_S3-5-Unnamed_681
Genes (6): CNOT4, FGF5, GBA3, NMI, OR4C16, PLCG2

Column: 41467_2024_48953_MOESM6_ESM.xlsx-Table_S3-5-Unnamed_682
Genes (6): CARD9, CYP2R1, FGF6, LIF, OR6C3, ZNF317

Column: 41467_2024_48953_MOESM6_ESM.xlsx-Table_S3-5-Unnamed_683
Genes (6): ATP6V0A4, CD200R1, FGF7, KRT13, OR8G5, ZNF559

Column: 41467_2024_48953_MOESM6_ESM.xlsx-Table_S3-5-Unnamed_684
Genes (6): CYLD, FGF8, OR5AK2, PDK4, SLC35E1, SNRPF

Column: 41467_2024_48953_MOESM6_ESM.xlsx-Table_S3-5-Unnamed_685
Genes (6): CYP7B1, FGF9, OR4C15, PDK1, SIKE1, ZNF558

Column: 41467_2024_48953_MOESM6_ESM.xlsx-Table_S3-5-Unnamed_686
Genes (6): BTN3A3, HLA-DQB1, MEN1, OR6C2, PDK3, SNRPG

Column: 41467_2024_48953_MOESM6_ESM.xlsx-Table_S3-5-Unnamed_687
Genes (6): ATP6V0A1, AVPR2, OR6C1, RAB33A, REL, ZNF557

Column: 41467_2024_48953_MOESM6_ESM.xlsx-Table_S3-5-Unnamed_688
Genes (6): APP, ATP6V0A2, CDK9, ITK, NME1, ZFP28

Column: 41467_2024_48953_MOESM6_ESM.xlsx-Table_S3-5-Unnamed_689
Genes (6): CDK8, FUBP1, HLA-DQB2, PDK2, VIPR2, ZNF556

Column: 41467_2024_48953_MOESM6_ESM.xlsx-Table_S3-5-Unnamed_690
Genes (6): CDK5, CEACAM1, MEFV, PTGES2, SNRPE, VIPR1

Column: 41467_2024_48953_MOESM6_ESM.xlsx-Table_S3-5-Unnamed_691
Genes (6): CDK1, CLTC, CYP7B1, MAPT, RRH, ZNF555

Column: 41467_2024_48953_MOESM6_ESM.xlsx-Table_S3-5-Unnamed_692
Genes (6): CEACAM8, CLTA, NUMB, OR52L1, SNRPB, TYR

Column: 41467_2024_48953_MOESM6_ESM.xlsx-Table_S3-5-Unnamed_693
Genes (6): BMPR2, KBTBD2, KIR2DL1, NTSR1, UGDH, ZNF554

Column: 41467_2024_48953_MOESM6_ESM.xlsx-Table_S3-5-Unnamed_694
Genes (6): CAMK4, DAGLA, KIR2DL2, OR6B3, P4HA1, ZNF311

Column: 41467_2024_48953_MOESM6_ESM.xlsx-Table_S3-5-Unnamed_695
Genes (6): DAGLB, HAL, KIR2DL3, OR6B2, TLR6, ZNF552

Column: 41467_2024_48953_MOESM6_ESM.xlsx-Table_S3-5-Unnamed_696
Genes (6): KIR2DL4, MAPKAP1, NTSR2, P4HA2, TLR4, ZNF551

Column: 41467_2024_48953_MOESM6_ESM.xlsx-Table_S3-5-Unnamed_697
Genes (6): ITPR2, NFIX, P4HA3, PTGDR, SGK1, TRIM9

Column: 41467_2024_48953_MOESM6_ESM.xlsx-Table_S3-5-Unnamed_698
Genes (6): AP1M1, DTYMK, GYPA, ITPR3, OR2A25, ZNF550

Column: 41467_2024_48953_MOESM6_ESM.xlsx-Table_S3-5-Unnamed_699
Genes (6): ADRA1D, HLA-DQA2, MTTP, OR6B1, RNMT, TUT4

Column: 41467_2024_48953_MOESM6_ESM.xlsx-Table_S3-5-Unnamed_700
Genes (6): ADRA1B, AP1M2, CITED2, GTF2B, HBB, XCR1

Column: 41467_2024_48953_MOESM6_ESM.xlsx-Table_S3-5-Unnamed_701
Genes (6): ADRA1A, CYP7A1, GTF2E1, ICOS, KLK2, NMBR

Column: 41467_2024_48953_MOESM6_ESM.xlsx-Table_S3-5-Unnamed_702
Genes (6): AVPR1A, GTF2E2, HLA-DQA1, ITPR1, LIAS, PRL

Column: 41467_2024_48953_MOESM6_ESM.xlsx-Table_S3-5-Unnamed_703
Genes (6): AVPR1B, IFNGR1, KNG1, STIP1, UGCG, ZFP37

Column: 41467_2024_48953_MOESM6_ESM.xlsx-Table_S3-5-Unnamed_704
Genes (6): DVL2, IFNGR2, MEOX1, NPC1L1, OR52K2, ZFP36

Column: 41467_2024_48953_MOESM6_ESM.xlsx-Table_S3-5-Unnamed_705
Genes (5): DRD1, OR52K1, PPRC1, WWP1, ZNF549

Column: 41467_2024_48953_MOESM6_ESM.xlsx-Table_S3-5-Unnamed_706
Genes (6): CBR3, CCKBR, DRD2, PITRM1, RPS5, UBE4A

Column: 41467_2024_48953_MOESM6_ESM.xlsx-Table_S3-5-Unnamed_707
Genes (6): CBR1, CD180, DRD3, MAP2, OR10T2, ZNF548

Column: 41467_2024_48953_MOESM6_ESM.xlsx-Table_S3-5-Unnamed_708
Genes (6): ATP6V0E1, CLIC3, DRD4, OR2A12, RNF125, ZIM2

Column: 41467_2024_48953_MOESM6_ESM.xlsx-Table_S3-5-Unnamed_709
Genes (5): ATP6V0E2, DRD5, LZTS1, OR6A2, PRMT5

Column: 41467_2024_48953_MOESM6_ESM.xlsx-Table_S3-5-Unnamed_710
Genes (5): LHCGR, NFYB, OR2A14, RPS2, SORBS3

Column: 41467_2024_48953_MOESM6_ESM.xlsx-Table_S3-5-Unnamed_711
Genes (6): CHUK, NFYC, PARP8, PTGFR, UBE2V1, ZNF547

Column: 41467_2024_48953_MOESM6_ESM.xlsx-Table_S3-5-Unnamed_712
Genes (6): CRHR1, NGF, PDP2, RPS3, UBE2V2, WAC

Column: 41467_2024_48953_MOESM6_ESM.xlsx-Table_S3-5-Unnamed_713
Genes (6): ALDH5A1, CD40LG, MTOR, OXTR, RNF123, ZNF546

Column: 41467_2024_48953_MOESM6_ESM.xlsx-Table_S3-5-Unnamed_714
Genes (6): CYP2W1, LCK, MAPRE2, OR52J3, PHLPP1, ZNF304

Column: 41467_2024_48953_MOESM6_ESM.xlsx-Table_S3-5-Unnamed_715
Genes (6): CDKN1B, CRH, IFNA8, LHB, PDP1, TXNL4A

Column: 41467_2024_48953_MOESM6_ESM.xlsx-Table_S3-5-Unnamed_716
Genes (6): ATP6V0D2, CDKN1A, CRK, IFNA2, PDE1C, ZNF302

Column: 41467_2024_48953_MOESM6_ESM.xlsx-Table_S3-5-Unnamed_717
Genes (5): NUP42, OR11A1, PDE1B, PTGER2, ZNF544

Column: 41467_2024_48953_MOESM6_ESM.xlsx-Table_S3-5-Unnamed_718
Genes (5): HDAC5, NUP58, PDE1A, PTGER3, ZNF543

Column: 41467_2024_48953_MOESM6_ESM.xlsx-Table_S3-5-Unnamed_719
Genes (6): CXCR5, GBE1, HDAC6, IFIH1, OR10R2, ZIM3

Column: 41467_2024_48953_MOESM6_ESM.xlsx-Table_S3-5-Unnamed_720
Genes (6): CRHR2, FCMR, HDAC3, HDC, RNF135, ZNF300

Column: 41467_2024_48953_MOESM6_ESM.xlsx-Table_S3-5-Unnamed_721
Genes (6): AIF1, ESRRB, GNG11, HDAC4, PTS, RNF138

Column: 41467_2024_48953_MOESM6_ESM.xlsx-Table_S3-5-Unnamed_722
Genes (5): EIF2B5, FCGBP, GNG10, HDAC1, NFYA

Column: 41467_2024_48953_MOESM6_ESM.xlsx-Table_S3-5-Unnamed_723
Genes (5): CXCR1, ESRRA, HDAC2, OR10S1, PHYH

Column: 41467_2024_48953_MOESM6_ESM.xlsx-Table_S3-5-Unnamed_724
Genes (6): CX3CR1, CXCR4, MRC1, NOSIP, PDE2A, ZNF540

Column: 41467_2024_48953_MOESM6_ESM.xlsx-Table_S3-5-Unnamed_725
Genes (6): ALG14, CXCR3, EIF2B4, HDAC9, MRC2, PPY

Column: 41467_2024_48953_MOESM6_ESM.xlsx-Table_S3-5-Unnamed_726
Genes (6): ALG13, CD160, CTNNA1, EIF2B3, FFAR4, HDAC7

Column: 41467_2024_48953_MOESM6_ESM.xlsx-Table_S3-5-Unnamed_727
Genes (5): ALG12, FFAR3, HDAC8, HRAS, TAP2

Column: 41467_2024_48953_MOESM6_ESM.xlsx-Table_S3-5-Unnamed_728
Genes (6): CRLS1, EDNRA, FFAR2, LAIR2, LSM2, TAP1

Column: 41467_2024_48953_MOESM6_ESM.xlsx-Table_S3-5-Unnamed_729
Genes (6): ALG11, CD300A, EDNRB, GTF3A, OR8D4, RNF41

Column: 41467_2024_48953_MOESM6_ESM.xlsx-Table_S3-5-Unnamed_730
Genes (6): ALG10, DEFB108B, LSM1, OCRL, OR1S2, OR8D2

Column: 41467_2024_48953_MOESM6_ESM.xlsx-Table_S3-5-Unnamed_731
Genes (6): ESRRG, GRHL1, OR1S1, OR8D1, TRPV1, UBOX5

Column: 41467_2024_48953_MOESM6_ESM.xlsx-Table_S3-5-Unnamed_732
Genes (6): ATP1B1, CCR10, CSK, GSTA5, LSM6, STIM1

Column: 41467_2024_48953_MOESM6_ESM.xlsx-Table_S3-5-Unnamed_733
Genes (6): DPM2, GSTA4, INSL3, LSM5, RHOA, RNF182

Column: 41467_2024_48953_MOESM6_ESM.xlsx-Table_S3-5-Unnamed_734
Genes (6): EDN1, GSTA3, INSL5, LSM4, MYCN, PRKN

Column: 41467_2024_48953_MOESM6_ESM.xlsx-Table_S3-5-Unnamed_735
Genes (6): CMA1, FAS, GSTA2, LSM3, OR4D2, RNF34

Column: 41467_2024_48953_MOESM6_ESM.xlsx-Table_S3-5-Unnamed_736
Genes (6): APC, CSF2, EDN2, GSTA1, TFDP1, TRPV6

Column: 41467_2024_48953_MOESM6_ESM.xlsx-Table_S3-5-Unnamed_737
Genes (6): CRYL1, GSTA2, OR10V1, OR4D1, PROS1, TFDP2

Column: 41467_2024_48953_MOESM6_ESM.xlsx-Table_S3-5-Unnamed_738
Genes (6): EDN3, KLRD1, LSM7, NEURL1, TANK, TYMP

Column: 41467_2024_48953_MOESM6_ESM.xlsx-Table_S3-5-Unnamed_739
Genes (6): BRWD1, EIF4G1, HAAO, NMB, OR4C13, PYCARD

Column: 41467_2024_48953_MOESM6_ESM.xlsx-Table_S3-5-Unnamed_740
Genes (6): FFAR1, IARS1, OR4C12, RNF19B, STAM2, TYMS

Column: 41467_2024_48953_MOESM6_ESM.xlsx-Table_S3-5-Unnamed_741
Genes (6): CDH1, CNDP1, GPBAR1, OR4C11, PDE7A, PGR

Column: 41467_2024_48953_MOESM6_ESM.xlsx-Table_S3-5-Unnamed_742
Genes (6): COMT, GRAP2, MPHOSPH9, OR4C16, RHOG, ZNF773

Column: 41467_2024_48953_MOESM6_ESM.xlsx-Table_S3-5-Unnamed_743
Genes (6): CNDP2, GNG13, MAP2K4, NOTCH3, OR4C15, RGS19

Column: 41467_2024_48953_MOESM6_ESM.xlsx-Table_S3-5-Unnamed_744
Genes (6): APP, ATP5MF, GNG12, MAP2K2, RGS18, ZNF530

Column: 41467_2024_48953_MOESM6_ESM.xlsx-Table_S3-5-Unnamed_745
Genes (6): ATP6V0D1, MAP2K3, NOTCH4, NRL, PDPR, VAV1

Column: 41467_2024_48953_MOESM6_ESM.xlsx-Table_S3-5-Unnamed_746
Genes (6): CSN2, MAP2K1, NOTCH1, NT5E, RGS16, VAV2

Column: 41467_2024_48953_MOESM6_ESM.xlsx-Table_S3-5-Unnamed_747
Genes (6): AMER1, GALNT11, NOTCH2, NT5C, RHOB, TIRAP

Column: 41467_2024_48953_MOESM6_ESM.xlsx-Table_S3-5-Unnamed_748
Genes (6): EDC3, FRAT1, GALNT10, NT5M, RHOC, TRAF3

Column: 41467_2024_48953_MOESM6_ESM.xlsx-Table_S3-5-Unnamed_749
Genes (6): EDC4, FRAT2, IDH1, TRAF2, VAV3, ZFP36L2

Column: 41467_2024_48953_MOESM6_ESM.xlsx-Table_S3-5-Unnamed_750
Genes (5): CHEK1, HGD, OR10Z1, S1PR1, TPR

Column: 41467_2024_48953_MOESM6_ESM.xlsx-Table_S3-5-Unnamed_751
Genes (5): IDH2, NLRP1, NMS, NTSR1, ZNF529

Column: 41467_2024_48953_MOESM6_ESM.xlsx-Table_S3-5-Unnamed_752
Genes (6): BTRC, MPST, NMU, REPS2, TRAF6, ZNF528

Column: 41467_2024_48953_MOESM6_ESM.xlsx-Table_S3-5-Unnamed_753
Genes (6): AMACR, BCL2L1, H2AC6, NTSR2, OR52R1, PAPOLA

Column: 41467_2024_48953_MOESM6_ESM.xlsx-Table_S3-5-Unnamed_754
Genes (6): CAMK4, EIF2B2, EIF4G1, LPA, OR2A25, SMAD3

Column: 41467_2024_48953_MOESM6_ESM.xlsx-Table_S3-5-Unnamed_755
Genes (6): EIF2B1, INSR, OR4A15, PDIA3, PNLIP, TPP2

Column: 41467_2024_48953_MOESM6_ESM.xlsx-Table_S3-5-Unnamed_756
Genes (5): ISYNA1, MEN1, OR4C6, SMAD5, XAF1

Column: 41467_2024_48953_MOESM6_ESM.xlsx-Table_S3-5-Unnamed_757
Genes (5): LPL, MAP3K14, NKG7, OR4C5, POLR3GL

Column: 41467_2024_48953_MOESM6_ESM.xlsx-Table_S3-5-Unnamed_758
Genes (6): ARHGAP45, DIS3, FPGS, IFNAR1, NMBR, OR4A16

Column: 41467_2024_48953_MOESM6_ESM.xlsx-Table_S3-5-Unnamed_759
Genes (6): AVPR1A, DNAJC13, EIF4G3, OR4C3, RPL13A, UAP1L1

Column: 41467_2024_48953_MOESM6_ESM.xlsx-Table_S3-5-Unnamed_760
Genes (6): AVPR1B, CERT1, IFNAR2, OR8K5, SMC1A, TBCD

Column: 41467_2024_48953_MOESM6_ESM.xlsx-Table_S3-5-Unnamed_761
Genes (6): CDK9, CTPS1, EIF4G2, FPGT, IL17RD, OPRD1

Column: 41467_2024_48953_MOESM6_ESM.xlsx-Table_S3-5-Unnamed_762
Genes (6): CCKBR, CDK8, CUL7, EIF2S2, HADH, OR8K3

Column: 41467_2024_48953_MOESM6_ESM.xlsx-Table_S3-5-Unnamed_763
Genes (6): CYP2J2, IRS1, NR4A2, OR10T2, OR8K1, SARS2

Column: 41467_2024_48953_MOESM6_ESM.xlsx-Table_S3-5-Unnamed_764
Genes (6): ADRB1, HGSNAT, IRS2, MDFIC, OR2A12, ZFP69

Column: 41467_2024_48953_MOESM6_ESM.xlsx-Table_S3-5-Unnamed_765
Genes (6): ADRB2, ALDH3A1, CDK7, CUL5, CYP3A43, OR2A14

Column: 41467_2024_48953_MOESM6_ESM.xlsx-Table_S3-5-Unnamed_766
Genes (6): ADRB3, CRHR1, CUL3, DNAJC8, PYCR1, SELL

Column: 41467_2024_48953_MOESM6_ESM.xlsx-Table_S3-5-Unnamed_767
Genes (6): CSH1, CX3CL1, DDAH1, HDAC11, PYCR2, ZNF519

Column: 41467_2024_48953_MOESM6_ESM.xlsx-Table_S3-5-Unnamed_768
Genes (6): BRS3, IL5RA, LHB, LPA, PRODH2, RPL37A

Column: 41467_2024_48953_MOESM6_ESM.xlsx-Table_S3-5-Unnamed_769
Genes (6): CCKAR, CUL2, DOCK5, MAGED1, TKFC, ZNF517

Column: 41467_2024_48953_MOESM6_ESM.xlsx-Table_S3-5-Unnamed_770
Genes (6): ATP5PB, CUL1, DOCK8, HDAC10, OR4C46, ZNF514

Column: 41467_2024_48953_MOESM6_ESM.xlsx-Table_S3-5-Unnamed_771
Genes (5): COQ7, OR10R2, OR4C45, SLC2A3, TNRC6A

Column: 41467_2024_48953_MOESM6_ESM.xlsx-Table_S3-5-Unnamed_772
Genes (6): CRHR2, CSF2RA, DNM2, NPEPPS, OR5AN1, TNRC6B

Column: 41467_2024_48953_MOESM6_ESM.xlsx-Table_S3-5-Unnamed_773
Genes (5): COQ6, CSF2RB, GNG11, OR4B1, ZNF510

Column: 41467_2024_48953_MOESM6_ESM.xlsx-Table_S3-5-Unnamed_774
Genes (5): GNG10, GRHPR, IL18RAP, OR8J3, TNRC6C

Column: 41467_2024_48953_MOESM6_ESM.xlsx-Table_S3-5-Unnamed_775
Genes (5): COQ5, GTF2A1, INPP5B, OR6F1, SIT1

Column: 41467_2024_48953_MOESM6_ESM.xlsx-Table_S3-5-Unnamed_776
Genes (5): CLSPN, DAO, GTF2A2, OR10S1, OR8J1

Column: 41467_2024_48953_MOESM6_ESM.xlsx-Table_S3-5-Unnamed_777
Genes (6): ATP6V0A4, COQ3, PPP2CA, SEH1L, TPR, UBC

Column: 41467_2024_48953_MOESM6_ESM.xlsx-Table_S3-5-Unnamed_778
Genes (5): FFAR4, KLRC1, LPIN1, OR10X1, TARS1

Column: 41467_2024_48953_MOESM6_ESM.xlsx-Table_S3-5-Unnamed_779
Genes (6): BTLA, COQ2, FFAR3, GHRH, MAN2A1, PTBP1

Column: 41467_2024_48953_MOESM6_ESM.xlsx-Table_S3-5-Unnamed_780
Genes (6): F2RL1, FFAR2, LPIN2, MAP2K6, PMAIP1, TNPO1

Column: 41467_2024_48953_MOESM6_ESM.xlsx-Table_S3-5-Unnamed_781
Genes (5): ATP6V0A1, FLOT1, LPIN3, MAP2K7, RPL36A

Column: 41467_2024_48953_MOESM6_ESM.xlsx-Table_S3-5-Unnamed_782
Genes (6): ATP6V0A2, DTX3L, F2RL2, IDI1, SACS, ZNF506

Column: 41467_2024_48953_MOESM6_ESM.xlsx-Table_S3-5-Unnamed_783
Genes (6): AVP, CCR10, IDI2, PTPN11, SMN1, SRGN

Column: 41467_2024_48953_MOESM6_ESM.xlsx-Table_S3-5-Unnamed_784
Genes (6): EDN1, GHRL, IL3RA, LIMK2, PYCR3, SKIL

Column: 41467_2024_48953_MOESM6_ESM.xlsx-Table_S3-5-Unnamed_785
Genes (6): BCL2, GLP1R, OR4D2, PPP2R5C, SAA1, ZNF500

Column: 41467_2024_48953_MOESM6_ESM.xlsx-Table_S3-5-Unnamed_786
Genes (6): ALOX15, ARAP2, CDK1, EDN2, OR4A5, PATL1

Column: 41467_2024_48953_MOESM6_ESM.xlsx-Table_S3-5-Unnamed_787
Genes (6): DBH, EIF4E3, F2RL3, OR4D1, RNGTT, URB2

Column: 41467_2024_48953_MOESM6_ESM.xlsx-Table_S3-5-Unnamed_788
Genes (6): EDN3, EIF4E2, ETFDH, NPB, PPP2R5D, RPL35A

Column: 41467_2024_48953_MOESM6_ESM.xlsx-Table_S3-5-Unnamed_789
Genes (6): ALOX12, LAT, NMB, PTH, TGFBR2, ZFP90

Column: 41467_2024_48953_MOESM6_ESM.xlsx-Table_S3-5-Unnamed_790
Genes (6): FFAR1, HK1, OR8I2, RASA1, SNRNP40, SOS1

Column: 41467_2024_48953_MOESM6_ESM.xlsx-Table_S3-5-Unnamed_791
Genes (6): GPBAR1, HS2ST1, POLR1A, PTGER1, RBL1, SEH1L

Column: 41467_2024_48953_MOESM6_ESM.xlsx-Table_S3-5-Unnamed_792
Genes (6): GNG13, HK3, MAPKAP1, POLR1B, PTGER2, THRAP3

Column: 41467_2024_48953_MOESM6_ESM.xlsx-Table_S3-5-Unnamed_793
Genes (6): GNG12, HK2, IFNG, ITPR2, POLR1C, PTGER3

Column: 41467_2024_48953_MOESM6_ESM.xlsx-Table_S3-5-Unnamed_794
Genes (5): DBT, PDE3B, POLR1D, PTGER4, UBR4

Column: 41467_2024_48953_MOESM6_ESM.xlsx-Table_S3-5-Unnamed_795
Genes (6): AFMID, CXCR6, ITPR3, LPIN2, OR10Z1, SNRPA1

Column: 41467_2024_48953_MOESM6_ESM.xlsx-Table_S3-5-Unnamed_796
Genes (6): IDI1, NLRC4, NMS, OR52N2, TKTL2, UBA52

Column: 41467_2024_48953_MOESM6_ESM.xlsx-Table_S3-5-Unnamed_797
Genes (5): CXCL8, CXCR5, EIF4A3, NLRC5, TKTL1

Column: 41467_2024_48953_MOESM6_ESM.xlsx-Table_S3-5-Unnamed_798
Genes (5): EIF4A2, NOS3, NVL, OR52N1, UBR2

Column: 41467_2024_48953_MOESM6_ESM.xlsx-Table_S3-5-Unnamed_799
Genes (6): ABCB1, DCK, KLC2, NMU, QRFP, SMARCD3

Column: 41467_2024_48953_MOESM6_ESM.xlsx-Table_S3-5-Unnamed_800
Genes (6): CAMK4, LSS, NRXN3, OR52N5, SEC11A, UBR1

Column: 41467_2024_48953_MOESM6_ESM.xlsx-Table_S3-5-Unnamed_801
Genes (5): DCN, EIF4A1, KLC1, OR4A15, OR52N4

Column: 41467_2024_48953_MOESM6_ESM.xlsx-Table_S3-5-Unnamed_802
Genes (6): ALDH1A1, DPP4, HDAC1, ITPR1, OR4C6, PPP2CB

Column: 41467_2024_48953_MOESM6_ESM.xlsx-Table_S3-5-Unnamed_803
Genes (6): CASP9, DCT, KLC4, NPS, OR4C5, RPL10A

Column: 41467_2024_48953_MOESM6_ESM.xlsx-Table_S3-5-Unnamed_804
Genes (6): ALDH1A3, OR10W1, OR4A16, PDE4B, POLR2A, PSTPIP1

Column: 41467_2024_48953_MOESM6_ESM.xlsx-Table_S3-5-Unnamed_805
Genes (6): ALDH1A2, CASP3, KLC3, OR4C3, OR5D18, POLR2B

Column: 41467_2024_48953_MOESM6_ESM.xlsx-Table_S3-5-Unnamed_806
Genes (6): CASP1, CLOCK, CXCR2, LBP, OPRD1, POLR2C

Column: 41467_2024_48953_MOESM6_ESM.xlsx-Table_S3-5-Unnamed_807
Genes (6): CAB39L, CXCR1, DDC, OPCML, POLR2D, TRPC1

Column: 41467_2024_48953_MOESM6_ESM.xlsx-Table_S3-5-Unnamed_808
Genes (6): ADRB1, ATP5MC3, NPW, POLR2E, PRKG1, TKTL1

Column: 41467_2024_48953_MOESM6_ESM.xlsx-Table_S3-5-Unnamed_809
Genes (6): ADRB2, ATP5MC2, CR1, CXCR4, H2AC13, POLR2F

Column: 41467_2024_48953_MOESM6_ESM.xlsx-Table_S3-5-Unnamed_810
Genes (6): ADRB3, ATP5MC1, NPY, PDE4DIP, RNF25, UBTF

Column: 41467_2024_48953_MOESM6_ESM.xlsx-Table_S3-5-Unnamed_811
Genes (6): CHUK, CX3CL1, CXCR3, GNA14, OXSR1, POLR2G

Column: 41467_2024_48953_MOESM6_ESM.xlsx-Table_S3-5-Unnamed_812
Genes (6): BRS3, GNA15, MTOR, OR5D13, PLAUR, POLR2H

Column: 41467_2024_48953_MOESM6_ESM.xlsx-Table_S3-5-Unnamed_813
Genes (6): CCKAR, FGR, GNA11, HRAS, P2RX7, SNRPB2

Column: 41467_2024_48953_MOESM6_ESM.xlsx-Table_S3-5-Unnamed_814
Genes (6): ALDH1B1, LCK, OR4C46, OR5D16, POLR2I, RPS6KB2

Column: 41467_2024_48953_MOESM6_ESM.xlsx-Table_S3-5-Unnamed_815
Genes (6): CHSY3, CRK, OR4C45, OR5D14, POLR2J, RPS6KB1

Column: 41467_2024_48953_MOESM6_ESM.xlsx-Table_S3-5-Unnamed_816
Genes (6): CHSY1, EVL, FMNL1, OR2D3, OR4B1, SEC11C

Column: 41467_2024_48953_MOESM6_ESM.xlsx-Table_S3-5-Unnamed_817
Genes (5): ATP6V0E1, NOS1, OR2D2, POLR2K, UBA52

Column: 41467_2024_48953_MOESM6_ESM.xlsx-Table_S3-5-Unnamed_818
Genes (6): ATP6V0E2, EIF4A3, LTB, NOS2, OR52E5, RPL7A

Column: 41467_2024_48953_MOESM6_ESM.xlsx-Table_S3-5-Unnamed_819
Genes (6): B3GALNT1, CRP, NOG, OR52E4, POLR2L, RGS10

Column: 41467_2024_48953_MOESM6_ESM.xlsx-Table_S3-5-Unnamed_820
Genes (5): EIF4A2, LUM, OR10X1, PPP2R1A, WNT5A

Column: 41467_2024_48953_MOESM6_ESM.xlsx-Table_S3-5-Unnamed_821
Genes (6): DLC1, EIF4A1, LTA, NPY1R, SRRM1, UPB1

Column: 41467_2024_48953_MOESM6_ESM.xlsx-Table_S3-5-Unnamed_822
Genes (6): CYP2C9, GHRH, OR52E2, RUNX2, SSBP1, UNC93B1

Column: 41467_2024_48953_MOESM6_ESM.xlsx-Table_S3-5-Unnamed_823
Genes (6): AP1G1, CYP2C8, F2RL1, H4C1, OR5AC2, SSBP2

Column: 41467_2024_48953_MOESM6_ESM.xlsx-Table_S3-5-Unnamed_825
Genes (6): B4GALT5, CSK, F2RL2, OR52E8, UQCRC2, XRN1

Column: 41467_2024_48953_MOESM6_ESM.xlsx-Table_S3-5-Unnamed_826
Genes (5): AVP, DYNC2H1, OR52E6, PARS2, UQCRC1

Column: 41467_2024_48953_MOESM6_ESM.xlsx-Table_S3-5-Unnamed_827
Genes (6): ABCE1, GHRL, IDO1, IL1R1, PDE7B, TFAM

Column: 41467_2024_48953_MOESM6_ESM.xlsx-Table_S3-5-Unnamed_828
Genes (6): DCP1B, IDO2, IL1R2, KLRF1, OR4A5, PDE7A

Column: 41467_2024_48953_MOESM6_ESM.xlsx-Table_S3-5-Unnamed_829
Genes (5): ATP6V0D2, DCP1A, H2BC5, MTMR1, RGS19

Column: 41467_2024_48953_MOESM6_ESM.xlsx-Table_S3-5-Unnamed_830
Genes (6): AP1B1, F2RL3, HEMGN, MAGOH, MTMR2, RGS18

Column: 41467_2024_48953_MOESM6_ESM.xlsx-Table_S3-5-Unnamed_831
Genes (6): NPB, OR2C3, PGAP1, PPP2R1A, TBL1X, USP15

Column: 41467_2024_48953_MOESM6_ESM.xlsx-Table_S3-5-Unnamed_832
Genes (6): GDI2, H2BC15, MTMR3, OR6K6, PML, RPS27

Column: 41467_2024_48953_MOESM6_ESM.xlsx-Table_S3-5-Unnamed_833
Genes (6): APP, GDI1, H2BC11, OR2C1, PDXK, RPS26

Column: 41467_2024_48953_MOESM6_ESM.xlsx-Table_S3-5-Unnamed_834
Genes (6): CTNNB1, H2BC14, IFITM2, MTMR4, RGS14, RPS29

Column: 41467_2024_48953_MOESM6_ESM.xlsx-Table_S3-5-Unnamed_835
Genes (6): CXCR6, IFITM3, MTMR6, OR6K3, PPP2R2B, RPS28

Column: 41467_2024_48953_MOESM6_ESM.xlsx-Table_S3-5-Unnamed_836
Genes (6): CXCR5, MTMR7, PKD2, RGS17, RNPS1, SP100

Column: 41467_2024_48953_MOESM6_ESM.xlsx-Table_S3-5-Unnamed_837
Genes (6): ARHGDIA, IFITM1, NPS, OR6K2, PDXP, RPS21

Column: 41467_2024_48953_MOESM6_ESM.xlsx-Table_S3-5-Unnamed_838
Genes (6): MAPK9, NOD1, OR10W1, OR52D1, RPS20, UGP2

Column: 41467_2024_48953_MOESM6_ESM.xlsx-Table_S3-5-Unnamed_839
Genes (6): CXCR2, CYP2D6, NOD2, RBM3, RPS23, S1PR2

Column: 41467_2024_48953_MOESM6_ESM.xlsx-Table_S3-5-Unnamed_840
Genes (6): ABCA1, CBLB, CXCR1, MAPK8, RPS25, S1PR1

Column: 41467_2024_48953_MOESM6_ESM.xlsx-Table_S3-5-Unnamed_841
Genes (6): FZR1, KISS1R, NPW, PMM2, RPS24, RPS6KA3

Column: 41467_2024_48953_MOESM6_ESM.xlsx-Table_S3-5-Unnamed_842
Genes (6): B2M, CHSY1, CXCR4, PMM1, RGS21, VARS1

Column: 41467_2024_48953_MOESM6_ESM.xlsx-Table_S3-5-Unnamed_843
Genes (6): ANP32A, BTRC, DNER, HSPG2, LEPROTL1, S1PR4

Column: 41467_2024_48953_MOESM6_ESM.xlsx-Table_S3-5-Unnamed_844
Genes (6): CSTF3, CYP2A7, HLA-C, MAPK3, NPY, S1PR3

Column: 41467_2024_48953_MOESM6_ESM.xlsx-Table_S3-5-Unnamed_845
Genes (6): CXCR3, HLA-A, MAPK1, RPS16, S1PR5, UCK2

Column: 41467_2024_48953_MOESM6_ESM.xlsx-Table_S3-5-Unnamed_846
Genes (6): CYP2A6, HLA-B, HRAS, PDE8B, RPS15, TRAT1
